Source: Rummagene, which extracts columns of genes from supplementary tables. Genes are given as human symbols even where the study used another organism, and not in the table's order.

Genes (1463): PTPN18 ZNF428 CDH23 SLC43A1 PSMD8 MAP3K1 TNFSF13B CHERP CLIP1 PPTC7 SEPHS2 CASP6 EMILIN2 TTC4 AP4B1 N4BP1 MSH3 MMP14 MORC2 TTI2 CDCA8 TRAPPC8 RERE CYSLTR1 TUFM DUS4L GTF3C2 ZNF282 ALG5 C2CD5 VCPKMT PPFIA1 TNFRSF10D UBE2J2 CDC123 PUF60 SUGP1 ATP5F1B DPYSL4 PEX6 IRF8 UBAC2 ANXA1 NFRKB PTRHD1 RASA3 TMIE SLC17A5 TNFRSF1A MRPS6 MPDU1 IMPA2 SVBP TNIP2 SENP7 WTAP PI4KB C4orf33 PACSIN2 CRYGS PREB DRC4 CHID1 NHERF1 ESF1 SNX10 GALNT6 MTFR1L TRMO APEH RPIA ZNF700 SRGAP2C CDRT4 CIAO1 SRRM1 AGAP2 STARD3 KIAA1191 HMMR DPP4 ARMH3 HIBADH SYCP2 SIPA1 ZNF579 MAP2K3 NDUFA8 POLA1 STAMBP PSMD9 KDM1B SLC25A44 KDELR1 NTNG2 PIGS ASAH1 BRD2 DLEC1 TRAF1 ZFAND4 SLC1A5 EFNB1 PEX12 BCAP31 CDC26 C21orf58 RBM34 DYNC2LI1 TAB1 PRKRIP1 CD99L2 PTMA TNFRSF10A PTPDC1 PRR12 AHCYL2 CDC16 PRDX1 MAPKAPK2 IKZF5 ADTRP CD68 CLEC16A MAN2A1 CDIPT IGHMBP2 RHBDL3 NOS3 DUSP23 IGFBP4 ANXA2R ZNF580 CERS2 IFT80 SLC26A11 EZH1 C17orf113 HIRA PPP2R3C DHX33 RHPN1 CENATAC ZBTB6 ZBTB7B KCNQ1 SHROOM1 CHMP4B HMGN1 BRI3 SLAMF1 MAPKAPK3 GPD1L RSBN1 CMTM3 IFT122 SBF1 FBXO5 STOML2 MAML2 TBC1D25 PLXNA4 TOP1MT TRAT1 KIF3C SELL JAK1 MYPOP ADA2 FHIP2B DOCK10 RFC2 SKA1 KISS1R POLR1E ARL3 CENPL TAGAP CXCL8 MRPL10 SNX12 WDR19 BAP1 CLN3 YEATS4 CD84 NACC1 FAM50B NOD1 ZNF480 CAPN1 MTG2 BZW2 INPP5B TCTN3 HPS4 NMT1 ZMIZ2 TAX1BP3 DPH2 TCERG1 NELFE TBCC NFYA VOPP1 AP2B1 UBE2E3 ESCO1 NDRG1 CLIC1 RIMS3 UPF2 COG8 OCLN DUSP10 PPP6R1 CDK16 CTRL SARS1 TMEM230 GADD45B RRP36 RBKS KNL1 ARMC7 IER2 TTLL1 UTY TXNL4B NMRK1 NCAPD2 ALKBH3 ARHGEF19 P4HB NDUFB3 SLC39A10 CYB5R3 KRT10 MUS81 TMEM35B ACCS HNRNPM DIS3L ZNF429 PRPF19 FASN NAALADL1 CWF19L1 OAS3 NUDT2 ZSCAN29 ABCB8 KDM1A WDR70 SPRED2 FKBP15 CCDC15 SUPT16H NFX1 LGALS3 CCNT1 WDR25 PRRG2 HLA-DRB5 CYRIB ING4 FAM169A TRIM22 MAD2L2 LZTR1 XRRA1 OMA1 LIPE ZKSCAN2 DAD1 PTK2B MYO1C LEF1 SLC15A4 MYBL1 RMDN3 COG7 IRF2 EPRS1 IER5L ERF ALKBH4 FRYL SLC38A9 PRCC CRYBG3 INPP4B RPL7 PIP5K1C TWF1 HELQ WBP1 FH EBNA1BP2 ARID5B GRAMD4 LEMD2 TP53BP2 MXD4 SNX11 UBN1 CLK2 ULK4 JUNB SLAMF6 TUBA8 ZNF564 PYCR2 NSF SCLT1 SSBP1 AP1S1 KANSL2 ABHD10 AMDHD2 DTX3L EEF1AKMT1 FBLN5 SHQ1 SHLD3 DHX15 BCL2L14 OTUD5 ATXN7L3B AHR GLMN LAMP3 ATOX1 UPP1 LINS1 FANCL CHD3 THEMIS DENND6A PTPRE ACTB CSGALNACT2 AKNA ZNF831 PDSS2 ZMYM6 LONRF1 BRAP SACK1G CLEC18A CDNF IFI16 POP5 MOB3C DDX28 LYST C1R MED18 RNF166 H1-0 CLSTN1 SLC12A4 EXOC1 GRAP2 LPAR6 HEG1 SLC35F5 CHRNB1 SLC35B1 SRCAP MLLT1 CPOX ROCK1 RCE1 COPZ1 SFMBT2 OPN3 PAPSS1 HECTD1 HSPA1L USPL1 SETD9 MPV17L2 TRAPPC3 SRFBP1 COQ2 SORD VDR IL2RB NMUR1 GPX7 COPG2 NCOA6 CS PDRG1 TMEM11 PER2 MAP2K7 POLR1C LETM2 KDM5D LSM12 CDK9 TBC1D31 ASB6 MTMR10 CCZ1B CFAP20 GPANK1 PABPC1L PRR13 PARP12 ARHGEF39 CCDC102A SOCS1 CNOT11 ITGA2 MSL2 NELFCD FAM76A NSUN2 EAF2 SDHD TMEM187 SLC35B2 WDR35 MALSU1 HPCAL1 RNF25 IDH1 DHX32 PANK4 P4HTM ING2 CSTPP1 DPM1 SNX25 GSPT2 RAB2B DNAAF5 THOC3 MSRB2 FASTKD3 TFIP11 TYW2 COQ10A TPGS2 ELF1 RANGAP1 HDAC6 DHCR24 EIPR1 PIM2 RHOT2 PPID PITHD1 ZNF184 MMD ARHGEF6 NUCB1 PRIMPOL PACC1 ACSM3 USP28 SFR1 FBXO41 ZFYVE26 ZNF266 CDK2 TBC1D9B NARS1 GTF2E2 ST7 CCT7 RAPGEF1 GBP1 SNX8 COL18A1 NLRP1 TRAPPC6A SF3B6 ZSCAN16 BIVM NUFIP1 GPATCH11 RBIS RNASEH2A FUCA2 RPL41 CENPE METTL1 WNT7B HEMGN TIPARP UBE2E1 CD99 SOX12 CMAS RAB11FIP5 CACNA1H IFT43 RPS3A HLA-DOA GNL2 CUTC TP53INP1 CDC34 PYGO2 RTL8A TNFSF10 ELMO3 PPA2 SHPK ABHD15 MORC3 USP40 CRELD2 JADE1 NUDT6 UBR1 PGD NOAZFP NOL4L ZNF25 PRMT2IP SLC27A2 ADAMTS4 TIMMDC1 CWC27 RPS8 NDC80 PRDM1 DNAJC17 COQ3 SHMT2 CMSS1 POMT1 SFT2D1 GLRX2 EIF6 TRIM14 PPP2R3B NAIF1 TMEM116 DUS2 APH1B SAMD1 ARHGAP17 TAF9 CLP1 ZNF598 ATPAF2 BPGM ARG2 TPRKB ILF2 WIPI1 WDR11 CCDC86 LRP5 CEP290 ARPC3 NSMF MARK2 TEX22 EIF3C MRPS15 INTS4 RNF207 MSRA SOS1 NRL UBE3B ZNF438 ACBD7 PPIB CNN2 TMEM14A CABP4 DOCK11 CCDC137 RNF125 GORAB HNRNPAB AKIP1 ZNF800 DHCR7 GARS1 PHKG2 C1orf115 GANAB PRR5L MRPL44 FAM43A CSTF3 BRD3 DYNC1LI1 RASGEF1B CKAP5 DCTN2 PELI1 ZW10 APOBEC3G ACAP3 FIG4 SAPCD2 H3-5 KLHL6 RBM15 REST TMEM42 TONSL TRIAP1 SGSM3 ARPC1B KPNA6 HSPBAP1 SLC67A1 CCDC14 DENND4B CTSC TRIM16 SMG6 NEK1 NDUFAF6 GOT2 IRGQ CD38 XPA GK5 UBE2A RTN4 P2RY10 C10orf88 SLC48A1 DNMT3B ABCG1 ZXDB TRAPPC6B SENP3 ITGAE MYH10 RPP25 TAF1A RDX SQLE PMPCA ZNF414 ADAMTSL5 PLEKHM1 PLEKHG4 MRPS18B FGFRL1 FBXO7 EGFL8 MPPE1 NFATC2 RAD54L FAM110A BBS9 DDRGK1 OFD1 N4BP3 PDHA1 CDAN1 MEIG1 C6orf136 REG4 COL9A2 TMEM109 VAV2 IFITM1 OTUD4 HSPD1 SSRP1 LIMK1 MPHOSPH8 CEP89 IFRD2 CTSH CIT ASCC1 WDR83 FBXO43 TMC8 YKT6 CWC22 SPC25 MRPL49 ATP6AP1 GTF3C1 ANXA5 RSAD2 DENND6B RNPEP MTPN FAR2 CDC14A CDKN1A APOBEC3C SLC35B3 ATG2A VWA8 EID2B SH3BP1 ZNF749 SCFD2 KIAA0753 HSH2D TRAF3IP2 ZNF41 KMT5A ZNF500 PTPRN2 MCM6 ATP6V0E1 GEMIN7 H2AZ1 RECK CPSF4 KATNIP LRFN3 GDAP1 PSMA1 GFM2 CHD2 MBD3 PPA1 RPP40 MTIF2 SOCS3 PARVG PPIA DNAAF11 SGSH FURIN CBLB RPL29 TOMM40L SNAPIN SAP130 ATP6V1G2 EID3 ACP2 CHCHD2 RBM19 HPS1 HPCAL4 REXO2 ZNF329 PJVK RNF19A ANKRD55 ATF4 MAPK7 UBAP2 KLHDC9 ZSCAN22 UBE2O RUFY2 POU2F2 BRD1 CREB3 EIF4G2 TXN2 FLOT1 TFG UBE2Q1 ZNF174 CISH ZDHHC13 POLR2C VAT1 TRIP4 NUF2 PTRH1 HECTD4 RLIG1 SLFN11 KYAT3 ERN1 ARPC1A MAGOH MEGF6 TAF1 ITGAM RPL36AL CRLF3 RNPEPL1 PLAUR PKN3 RFK RMP64 TIGD5 SUCLA2 PDIA4 PCNX4 LSM11 CSGALNACT1 SNX19 MTHFS ZFR FCHSD2 PDLIM1 LIN52 NOC2L RFX1 UPRT RRS1 INTS3 PLP2 RRP1 GOLGA1 SACK1D AIDA CCDC59 THOC5 DNAJC8 USF2 RHOC LPCAT1 WDFY1 TMPRSS3 ENO2 DDX24 GPHRA CENPV NMNAT1 ASRGL1 WDR45 GAS6 ZNF510 PLXDC1 ATP23 ESYT1 YTHDF2 CNEP1R1 LYPD3 UNG TTYH2 LRFN1 PTCD1 LYPLA1 ATG16L2 ARAP3 INTS14 KIF18A AKR1B1 ZNF688 UHRF2 ARMC9 BRD10 TACC3 PLEKHF1 GALM GSTO1 MGAT1 ARID3B TSTD2 SHISA5 GON4L YTHDF1 EPC1 CLCN6 GKAP1 TMEM134 MGAT4B TCEAL3 RUMY1 PLIN2 STK10 DHX40 SUN1 SERF1A CHAMP1 RDH13 TARS2 FAM3C CTU1 ANXA2 DCAF6 H2BC9 SDAD1 ZNF138 PHYH CCNE2 PPDPF TM6SF1 GMEB2 KNDC1 CLDND1 CANT1 USP4 NCOA5 RNF103 TRRAP BEND5 GOLM2 FOXM1 RAD51C SIAH2 PLGRKT MOCS2 ZNF215 GBP3 TSTD3P SNX4 CAVIN3 SULT1B1 NUP205 TMEM131L DNAJB1 MIS12 MTRR PGAM1 CPAP RUNX1 REC8 RFX2 PPAN IMP3 ACTR5 PELP1 ST6GAL1 BANP SPEN RASA2 ZCCHC7 DYRK3 IDUA LBR RMI1 CRAMP1 NPHP3 RAB40C VPS51 GCN1 B4GALNT4 NENF POGZ KDM3B GLOD4 KLF9 PPP4C RNF38 NISCH NUAK2 KDM4B KRABD5 CDPF1 RIC8B MRPS21 SLTM SPIN4 AARS1 POC1A MINDY3 BATF3 SNF8 ZNF14 SULF2 SDCBP2 HOXB4 DDX59 PBXIP1 SLC35D2 ATG7 CHCHD3 ECPAS SETD3 MRPL20 SORBS3 ERMARD SMARCA4 NDUFAF1 TUBB2A HSD17B11 DRG1 SLC37A1 C2orf69 HOXB2 DNAJC30 ZBTB3 CREB3L2 RPUSD2 ARHGEF3 KIF16B NELFA STX2 VWA5A LMAN2L MSS51 CCDC25 POLE BLMH AVEN ACBD5 PHTF1 RBMX2 LYPLAL1 BCL7A TIGD1 NRP2 CCNL2 SEC31A POLQ TUBA1A LRRC59 TUSC2 RABGGTB MOB3A GAR1 RAE1 DMTF1 LAPTM5 RMND1 SLC50A1 EIF2AK3 TRMT11 RBX1 E2F1 ECH1 ATP1A1 SAAL1 LRRN3 APOL2 PNP ZDHHC18 DAP EGLN2 VPS13B P2RX7 YARS1 ZNF792 HERC2 TLCD2 ITPA MAP7D1 ZBTB11 ATP6V1B2 POMC BRIX1 RGS1 ZFYVE21 TMEM141 FGF11 REV1 GLB1L SRPRA PIGA SELENOS ASAP1 ERH ECM1 NCBP2AS2 FMC1 ARID4B PTP4A3 TESK1 ARID1A ASH1L TAF8 PSMA2 COX10 INTS13 CCDC163 MDC1 BBS10 BCR DARS1 NAAA SOS2 SRGN HEATR5B CYB5R1 ZNG1A TANGO6 DDX56 FKBP1A MAPK1 FIRRM CDYL IFFO2 ACAD9 VDAC2 BRIP1 ARF6 GNE DNAJB5 CHD4 GFI1 MAMLD1 TOGARAM1 FNTB KPNA2 ASCC3 TRIM39 SMCO4 SEPTIN6 PRR5 BCL2L1 CD96 SH3GLB2 CIAO2A MARF1 UROD MPHOSPH10 GPHN AEN CFAP410 HSCB ZNF267 CMTR1 NUP58 FBXL16 EMC6 COMMD10 CFAP184 GPAM KREMEN1 GLYCTK CDK11B B4GALT7 RPL19 CXCL14 CMC4 PSMG2 PHF2 PNPLA2 ALS2 TTC13 GPR160 PPP1R13B COPG1 PPP1R14B NIPSNAP2 MDN1 RNF169 TMEM214 RAD9A POP4 STAT5B RPN2 POLR2F SUFU ATP11C SH3GL1 CEP170 PPRC1 KIF24 GLTP BRAT1 GABARAPL1 KLHL11 DBNDD2 PACSIN3 BMF RBM5 PRKCQ SSBP4 FAM133B ZDHHC6 HSPBP1 PECR ZNF91 UBOX5 HK1 RRP1B EIF3I ZNF518B DPY30 NUDT19 NCKIPSD DCAF1 GPATCH8 HTATSF1 USP11 CUL1 BANF1 NUP54 SPON2 CRCP ECHDC2 CEP120 TMEM25 REEP4 EEIG1 STEEP1 CHFR IRF2BPL SHKBP1 AP3D1 ZNF512B ACTA2 CEP350 ATP6V1E1 HSD17B1 CRYZ HAUS8 TIAM1 CFDP1 TRADD RNPS1 DUSP5 SMAD3 ACP6 RIOX1 CCZ1 CORO6 CHP1 ZNF367 RBSN BBS4 PNRC2 RING1 HGH1 SNW1 TMEM184B UNC5CL MRPL11 USP20 NDUFA6 PUS7 BMP1 BICDL1 AAMP PYGB CREBRF ERCC8 TADA3 ZNF777 GOLGB1 ELMO1 SLCO4A1 RTP4 RPP38 CMTM8 WDR6 MED11 POLA2 SESN1 ZNF419 ABHD3 EXOSC1 DGCR6 TSPAN33 MRM3 ZFYVE19 CROT TREML2 PC KIF15 CYP2R1 S100A6 CCM2 L3MBTL2 PSPH REXO1 GNPTAB SLU7 BCL11B TIMM10 INTS8 APIP NOB1 ZNF44 SMARCB1 ZNF708 PAK1IP1 MAML1 SMS STAT6 PPT1 PSMA5 TFB2M SUSD1 DHX37 RHBDD2 GTF3A HSP90AB1 NRBP2 F5 MSRB1 HS6ST1 MAN1C1 COA6 PRKCI ARRDC3 SREBF2 DCBLD1 AHCY WDR59 ZNF362 RPUSD3 MICU2 EVL MRPL13 LRRC8A ACACB IQCB1 TASP1 ERAP2 IFITM2 ZNF274 TMEM69 MTOR AGAP3 MTAP NEURL1 HDIP1 METTL25 ATF5 IGBP1 MICU1 USP35 KCTD2 CEP164 TAF5L SRF TTC17 HSD11B1 NAGS HAVCR2 DYNC2I1 MIS18A NUBP1 SLC16A3 PPIL3 TFB1M MOV10 USP6 COMMD5 MASTL FERMT3 CHKA FAM149B1 SMKR1 ZNF324 CEP76 NOTCH1 SERINC5 HINFP SH2D1A NXT1 MTERF4 PIP5K1A GALNT12 HSPA5 POLI TOB2 MAPKAP1 MYO19 SNRNP25 ZER1 TMED1 MARCKSL1 SPOUT1 INPP1 DPH7 ZSWIM7 RBM39 PAN3 DEAF1 CUL2 ERI3 MND1 SRSF9 MECR AHCTF1 SYTL2 MAN2B2 TTF1 FBXO6 PSAT1 ATAD2B TSNAX HDAC4 ZNF569 IPO13 HBP1 GOLGA5 ZBTB5 BLTP3B NKAP MRPS12 GET4 FUNDC1 EXTL3 RPS19 POLD2 HEBP1 MDH1 FUT4 SCAMP2 RNF6 BRD4 TUBGCP3 ATP6V1H YEATS2 KIF26A PLAGL2 FLYWCH1 KDM4C USP34 SERPINB8 STX11 ZNF101 ZC3H15 PPP4R1 TTLL5 FOSL1 CSPP1 PDK2 NR1D1 PLEKHH1 MTA2 SNX9 NR1H3 MAPRE3 TCTA NUDT9 SASS6 PPP4R3B ITGB1 PDCD7 ASPM ATP8A1 GBP4 GPRASP1 SNRPN SNRNP40 CBX8 SMURF1 MRPS31 CDCA7L GOSR1 SPATA33 CTNNB1 RFC3 CTSZ ACTC1 TIMM8B SRGAP2B HYLS1 PLD3 ZFAND6 MRPL36 MSANTD2 FKRP NIPSNAP1 CLEC2B SMAGP RHOU NOL12 VSIR ORAI3 ACSL4 ATF7IP2 ACAD10 ARL13B FABP3 NDUFAF8 PRDM2
Column: jvi.00396-23-s0004.xlsx-Harmine_vs_DMSO_PPAU-Unnamed_2
Caption: the level of APA regulation, i.e., CD68, and both conditions favored 3′ UTR lengthening. **Table S6a and b**  jvi.00396-23-s0004.xlsxRNAseq differential polyadenylation analysis  Click here for additional data file

Genes (1466): BCR TFB2M CASP6 CHID1 KNL1 FUCA2 EXTL3 ELF1 WDR6 DENND6A TMEM141 ATF5 PNPLA2 CLIP1 MTAP NFYA YEATS2 HINFP ZNF324 AHCTF1 KANSL2 TAF9 DNAAF11 ST7 VWA8 LZTR1 CLEC16A TCTN3 SACK1D CIAO1 TTF1 POLD2 RBM34 IDH1 PLGRKT MOB3A PRR12 RFC2 PIGS TONSL IDUA AHCYL2 SLC35F5 ZNF414 PYCR2 ZNF518B ATG7 POLI PNP SNF8 MASTL ARF6 RPL36AL POMC DTX3L SOCS3 INPP4B USF2 SFMBT2 HOXB2 PPTC7 SH3GL1 UNC5CL TIGD5 OAS3 N4BP1 KIF3C ZNF215 NELFCD SLC35A4 NPHP3 TOMM40L DPP4 BRD4 FAM110A ZMYM6 UBE2Q1 PGAM1 PPP4R1 APH1B IER2 GPR160 CMAS SHROOM1 H2AZ1 PLEKHF1 PPIL3 SLCO4A1 MEIG1 UBOX5 RSAD2 GOT2 PDK2 NTNG2 GPATCH8 RRS1 TRIM39 SUPT16H MTPN FBXO43 DMTF1 RIMS3 HIBADH SLC50A1 MRPL44 TRIM22 CLP1 NFX1 TRMO DOCK11 UBR1 PRKRIP1 PNRC2 CCZ1 MAP2K7 SERINC5 DBNDD2 PIP5K1A CYB5R3 EPRS1 HSD11B1 PRCC KDM1A WDR83 TRIM16 IPO13 MAPKAPK3 WDR59 CLEC2B STAT5B PYGB SLC17A5 JUNB DNAJB5 SDHD MBD3 HSPD1 PLXNA4 IFT80 SDCBP2 SDAD1 PRRG2 STX2 SMCO4 ARHGEF39 ASAH1 RAPGEF1 CIAO2A GOLGA1 SMURF1 APOL2 NMT1 CRELD2 XRRA1 SMG6 SHLD3 IKZF5 FAM169A ERAP2 TLCD2 PSMD9 PARP12 PRDX1 SARS1 ZNF792 AVEN TRMT11 PI4KB SGSH CHRNB1 CFDP1 JAK1 FHIP2B MAML2 GEMIN7 NOD1 TXN2 HELQ CCDC25 NDUFAF8 RBX1 CTSC SASS6 IFI16 HNRNPM GON4L SUSD1 CS ILF2 KNDC1 USP40 ATP8A1 IMP3 ECM1 FBLN5 NAGS CNEP1R1 BBS4 STX11 BRIX1 TACC3 LRRC8A SPATA33 PUS7 CLIC1 SHMT2 AAMP NCAPD2 FIG4 CMTM8 TESK1 ZKSCAN2 SLC35B3 SGSM3 PEX6 PDHA1 ARPC3 DPY30 ADAMTS4 ASH1L SLC15A4 ZNF579 TTC4 PPRC1 IFITM2 TASP1 OPN3 SPRED2 CTRL ESYT1 MAPK7 RPL7 RNF6 ERMARD RECK GMEB2 CHD3 CDC14A MTIF2 MSH3 HDAC6 C10orf88 CEP350 CFAP184 FUT4 GAS6 MYH10 DRG1 RBM39 ARID3B NSMF DNAJC8 ZNF438 RAB11FIP5 TMPRSS3 POLR1E KYAT3 TMEM35B ATP23 HSD17B1 PAN3 ZNF91 DHX15 BCL11B ERN1 PPP4R3B DENND4B PEX12 PER2 MRPL13 SIAH2 PLAGL2 BRIP1 RFC3 PLAUR HDIP1 RASGEF1B PIM2 HBP1 RFK PPIA SLC35B1 C6orf136 ZNG1A C2orf69 SYCP2 CSGALNACT2 RMP64 ANXA2R ITGAM NIPSNAP2 APIP HAVCR2 MAN2A1 CYSLTR1 RHPN1 SPOUT1 UPP1 CRYGS TPRKB THEMIS TNFRSF10A CHCHD2 DLEC1 ORAI3 APEH EFNB1 TAB1 DYNC2I1 TOGARAM1 STOML2 TNFRSF10D TAF1 MARF1 PTPRN2 PC PPA1 GALNT12 MRPS31 FBXL16 VWA5A ACP6 AP4B1 CHKA KIF16B UBN1 NDRG1 MICU1 POLR1C EGFL8 NBL1 ZFAND6 AP1S1 ARMH3 ARPC1B JADE1 AMDHD2 INPP5B LRP5 ITPA NUDT9 TMEM184B ARL3 ATP5F1B ZNF777 FBXO6 WDR19 LIMK1 HS6ST1 RNF103 BCL2L14 HSP90AB1 EIF4G2 MTERF4 TRAPPC6B TBC1D9B NOB1 DPYSL4 HSCB MSANTD2 MDC1 PARVG NMRK1 RNF38 COG7 OCLN SUFU SUGP1 GPX7 TXNL4B TUSC2 NUDT6 UBE2E3 POLR2F MIS18A DGCR6 CRYBG3 SH3BP1 LEF1 ANXA1 TTC17 ESCO1 NPEPL1 KDM4B PPA2 ZNF708 RFX1 TFG CEP164 RTL8A RPP38 WNT7B RABGGTB RNF19A OMA1 NOC2L BLMH DHCR7 PTPRE FERMT3 NSUN2 CCDC137 LEMD2 MDN1 FUNDC1 CCZ1B NENF RUFY2 CDCA7L NDUFB3 SEPTIN6 ZNF831 SLC37A1 CPSF4 STEEP1 EIF3I DAP FRYL COPG2 EXOC1 HEATR5B TWF1 POMT1 PPT1 BIVM PDRG1 PREB PELI1 COL18A1 CLSTN1 TIMMDC1 CBX8 MTHFS IER5L STARD3 SRGAP2B UBE2A TSNAX ROCK1 SNX12 DOCK10 PELP1 IRGQ MPHOSPH10 MAD2L2 CCDC14 ZNF569 ELMO3 CHD4 LRFN3 SHQ1 GPATCH11 TMEM187 GFI1 FGF11 ARAP3 GARS1 ACSM3 PPID CDK11B KCTD2 SULF2 ERI3 KDM3B SNX10 IGBP1 BRAT1 ZNF25 TMEM14A RBMX2 PMPCA DDX56 SNW1 TMEM116 WDR25 HSH2D PTK2B ZDHHC13 SVBP WDR45 SLC25A44 USP20 SRFBP1 SUCLA2 ACTB VOPP1 PHYH HAUS8 CTNNB1 NDUFA6 CDC16 ZBTB7B EIPR1 MTFR1L SAPCD2 BRD10 HSPBP1 RBM19 MYO1C MRPL11 EMILIN2 DUS2 SOCS1 DNAAF5 INTS14 LINS1 TAF8 CDRT4 RBIS ATAD2B THOC3 STK10 LIPE UBAC2 AHCY USP35 CD96 RBM15 ZNF700 PACSIN2 NR1H3 GPRASP1 VDAC2 CRAMP1 RUMY1 ZSWIM7 POP4 MRPS21 FAR2 MGAT4B DDX24 GNPTAB COA6 BCL2L1 TRAT1 ZNF580 SRPRA MYBL1 DUSP10 PRR5 GOLGA5 TIMM10 ZNF598 RAB2B XPA ZBTB11 ACBD5 POLQ ARPC1A CLCN6 PKN3 TMEM109 CD99 CHFR KATNIP CMC4 NFRKB RAB40C BZW2 MEGF6 BATF3 SELL CEP89 CTSH SHPK HPCAL4 MAPK1 UBAP2 PABPC1L GK5 CUTC TAGAP ASAP1 SLC35B2 MAN1C1 CD68 RRP1 TPGS2 ATOX1 CDK2 CTSZ EBNA1BP2 KMT5A TRAF3IP2 DHX37 IMPA2 GLRX2 SQLE SOS1 NOAZFP C1R MAPRE3 TIGD1 GALNT6 MMD SNX4 CSPP1 ZBTB3 PDSS2 SETD9 DNAJC30 WBP1 ACCS LMAN2L BPGM PRKCQ CCNL2 BAP1 HEG1 MYPOP DNMT3B TCEAL3 KIF26A LYST ZC3H15 TRAPPC6A UTY RIOX1 FABP3 ZNF101 AKNA NLRP1 TUBGCP3 MTOR RERE ACBD7 ERF ADTRP SLC39A10 RPL41 RUNX1 CDPF1 CEP76 CIT NUP58 GFM2 PAPSS1 MAML1 RFX2 NEK1 TMEM11 KIF24 STAT6 APOBEC3C GSPT2 IQCB1 AKIP1 RHBDD2 FOXM1 NMUR1 ZNF480 SMS NRL CORO6 TRAPPC8 MRPS12 TUBB2A P4HB PRDM2 ATF4 RPUSD3 PRR13 VAV2 ITGA2 ATP6V1B2 KDM4C PRMT2IP TADA3 PSAT1 COMMD5 BCAP31 TRAPPC3 BLTP3B PLEKHM1 RHBDL3 CDC34 PLEKHG4 DUSP5 SRF NUCB1 EEF1AKMT1 SREBF2 ZFYVE26 CCNE2 SFT2D1 MED18 TMEM25 BANP TRIM14 CXCL14 PLXDC1 NUP205 LSM12 RSBN1 MSRB1 PTRHD1 ASRGL1 PPP4C TSPAN33 NIPSNAP1 PBXIP1 GLOD4 CLK2 ARID1A GOLM2 ASPM FLOT1 ZNF14 NUDT19 DUS4L HNRNPAB TMEM69 CHD2 HEMGN WTAP ZDHHC18 SNX9 ZNF362 GCN1 POLE CFAP410 MOB3C LGALS3 PDLIM1 GTF3A YARS1 YEATS4 ACAP3 MORC2 TMC8 SRCAP ZXDB YKT6 ANKRD55 ZBTB6 KISS1R GABARAPL1 RCE1 SYTL2 AKR1B1 GDAP1 PHF2 H2BC9 MPHOSPH8 SKA1 RAD54L CSTPP1 DNAJC17 UBE2O MRPL36 COQ10A FAM76A SNRNP25 UBE2J2 BRAP REXO1 KIAA1191 SNX19 KRT10 RDH13 TTI2 SORD PRIMPOL RDX ACACB PTMA SLC26A11 TMED1 ASCC3 OFD1 UHRF2 TREML2 SAAL1 MRPL10 MAMLD1 NCBP2AS2 SPON2 GBP1 MTA2 RPIA PPAN ZNF266 IFRD2 CWC22 SNRPN ZNF510 MALSU1 LRRC59 HSPBAP1 HERC2 ALKBH4 RBSN VPS51 DIS3L GPANK1 CRYZ PRPF19 SMARCA4 B4GALT7 ZFYVE19 P2RX7 ZNF44 SUN1 CUL2 ERCC8 H3-5 IGFBP4 ACTA2 MRPL20 REST EID3 FANCL ATP6V1E1 ABHD10 SLC43A1 NOTCH1 INTS8 ING4 PDIA4 USP6 CLDND1 SLC35D2 RPN2 USP11 TRIP4 HSPA5 LAPTM5 ACP2 RBM5 MRPS15 ARMC9 CCDC15 FIRRM RAD9A DHX40 LPCAT1 GOLGB1 RNF25 GLMN HDAC4 VPS13B SLAMF1 COPG1 AHR ZNF500 RNF207 ABCG1 ATP6V1H MTMR10 SLC38A9 IRF8 SF3B6 MINDY3 DCAF1 TAF1A GRAMD4 SACK1G RMDN3 DDRGK1 TBC1D31 ATG2A DCAF6 UBE3B POGZ EPC1 GORAB TUFM CCM2 CISH ZNF800 FASTKD3 SIPA1 HECTD4 RANGAP1 FCHSD2 METTL25 ZNF419 GRAP2 SNAPIN PSPH ATP6AP1 RNPS1 E2F1 POLR2C MAPKAP1 TP53INP1 TSTD2 MRM3 PECR MARCKSL1 TBC1D25 C1orf115 P2RY10 POP5 CDK16 LAMP3 RNPEPL1 ZDHHC6 MGAT1 MCM6 ABHD15 PUF60 ASB6 TTC13 ZER1 TFIP11 POC1A TIAM1 MSL2 AGAP2 CABP4 FKBP15 PANK4 PDCD7 CSGALNACT1 EIF6 SLC1A5 KIF18A GOSR1 VSIR KIAA0753 BMP1 RNPEP H1-0 FBXO5 GPHRA NRBP2 IGHMBP2 EIF3C RRP1B CRLF3 EGLN2 MUS81 ANXA2 BBS9 EEIG1 ENO2 EIF2AK3 AGAP3 PTRH1 RPP40 FURIN KDELR1 NOS3 NDC80 MSS51 FGFRL1 DYNC1LI1 TANGO6 ABCB8 ZNF282 C2CD5 COPZ1 NMNAT1 DENND6B COX10 TTLL5 RPUSD2 RPL29 ZNF138 ZFAND4 TRAF1 CUL1 HIRA DEAF1 DPH2 MOCS2 GTF3C1 BRD1 UPRT SLAMF6 HYLS1 SOX12 DPH7 ADA2 NDUFAF1 ESF1 SH2D1A REV1 ULK4 CHP1 PLEKHH1 GALM PTCD1 CENPE PPFIA1 PPP2R3B LRRN3 FAM3C PTP4A3 MOV10 REC8 USPL1 ASCC1 CENPV MAGOH KIF15 PYGO2 COQ2 ATG16L2 ING2 SETD3 RAD51C CSTF3 DARS1 CYB5R1 MAN2B2 MECR ARID4B FMC1 RNF166 FAM43A DCTN2 IFT43 FNTB SRGAP2C ACAD9 SLFN11 NKAP RPP25 ZNF329 WDR11 DHX32 SNX11 FASN CEP290 TAF5L ECPAS PLD3 RMI1 NRP2 LSM11 TMEM230 L3MBTL2 POLA1 GPD1L GANAB THOC5 SNX25 SPC25 TARS2 C21orf58 NAALADL1 RMND1 ARHGEF6 SEC31A PTPN18 ABHD3 DHX33 ATP11C OTUD4 FKRP TOP1MT HMMR SLC48A1 TAX1BP3 MLLT1 DCBLD1 GLYCTK SLTM MYO19 HSPA1L ZNF749 MND1 PAK1IP1 SCLT1 RLIG1 TM6SF1 REXO2 SFR1 ZSCAN29 RNF125 NARS1 PSMA2 ARL13B CCDC59 GBP3 KDM5D LONRF1 PJVK USP4 SLU7 LETM2 LYPD3 SENP3 CCDC102A PACSIN3 ZNF428 SOS2 SSRP1 EAF2 ZBTB5 INTS13 FH NUP54 KLHL6 DRC4 ZMIZ2 GTF3C2 IL2RB SSBP4 FBXO7 RNASEH2A PSMG2 TSTD3P DHCR24 PSMA5 SMAD3 ANXA5 MIS12 EVL BANF1 SERPINB8 TRIAP1 ARHGEF3 LRFN1 MPV17L2 TUBA1A BRI3 WDFY1 RHOT2 NELFE CCNT1 NUBP1 CAPN1 CERS2 TIPARP POLA2 HOXB4 FAM50B ALKBH3 C4orf33 CBLB CAVIN3 HPS1 YTHDF2 CCT7 ALG5 SLC16A3 HTATSF1 CNN2 CDC123 FKBP1A TNIP2 ELMO1 MAPKAPK2 C17orf113 ZNF367 NEURL1 ITGB1 NAIF1 MAP3K1 CEP120 BRD3 PPDPF SAMD1 CNOT11 TBCC AP3D1 SORBS3 SHKBP1 GBP4 DYNC2LI1 GSTO1 ZNF184 ACTC1 ATP1A1 CACNA1H EXOSC1 ZNF429 CHERP REG4 DAD1 GLB1L TOB2 DDX59 EMC6 DNAJB1 ZNF274 BCL7A PSMD8 VAT1 TTYH2 NACC1 MPPE1 AIDA BBS10 DUSP23 PPP2R3C PRKCI CHMP4B COL9A2 NHERF1 REEP4 APOBEC3G GTF2E2 TNFSF13B STAMBP TCERG1 PCNX4 ZNF41 RHOC SNX8 CDH23 ATPAF2 RTP4 KLHDC9 NUDT2 SBF1 RASA3 MDH1 CREBRF ATF7IP2 CLEC18A NUF2 MTG2 RPS19 IRF2 PIP5K1C TFB1M HSD17B11 ECH1 HPCAL1 ACTR5 S100A6 ARG2 NDUFAF6 PITHD1 CREB3L2 BRD2 GKAP1 GAR1 ATXN7L3B TMEM131L RIC8B SESN1 OTUD5 HGH1 BICDL1 KREMEN1 PHKG2 CLN3 MMP14 CENPL AARS1 WDR35 NCOA5 HLA-DOA ARHGEF19 ZNF564 HK1 SMKR1 NUAK2 MRPS6 SULT1B1 MICU2 CCDC163 P4HTM VDR LYPLAL1 PLP2 KDM1B TCTA TMIE CD99L2 RPS3A HMGN1 RTN4 ADAMTSL5 CMTM3 NOL4L TNFRSF1A IFFO2 CPOX ERH BMF CDC26 NFATC2 UBE2E1 HECTD1 CYP2R1 SNRNP40 GET4 GLTP RING1 NUFIP1 RNF169 TMEM214 ITGAE CDAN1 CYRIB KLF9 UROD MORC3 GADD45B AP2B1 ZNF267 DYRK3 YTHDF1 CWC27 NAAA SLC12A4 SAP130 ARID5B CDNF CDCA8 ST6GAL1 SEPHS2 AEN CREB3 CROT GNL2 WIPI1 SENP7 METTL1 B4GALNT4 SPIN4 USP28 CDK9 ACAD10 ZSCAN22 F5 SRSF9 RRP36 TMEM134 FBXO41 TYW2 CPAP PPP1R13B TMEM42 RBKS N4BP3 ZW10 HPS4 UNG LIN52 KLHL11 BEND5 CCDC86 SELENOS ZNF688 MED11 RAE1 NDUFA8 PPP1R14B INTS4 FLYWCH1 LBR INTS3 ARRDC3 KRABD5 CD38 CENATAC TRRAP IRF2BPL DPM1 FAM133B RASA2 MTRR TP53BP2 PIGA NOL12 ARHGAP17 KCNQ1 KPNA2 ACSL4 NISCH SRRM1 ZSCAN16 MSRB2 CDKN1A NR1D1 NELFA TRADD RGS1 PPP6R1 ZNF174 MAP2K3 SCFD2 PHTF1 COMMD10 PGD CDIPT MXD4 LYPLA1 TIMM8B CMTR1 ECHDC2 CHCHD3 TEX22 IFT122 INPP1 RHOU FAM149B1 GNE SCAMP2 EID2B ZFR POU2F2 PRDM1 UPF2 MARK2 MSRA HEBP1 CTU1 COG8 PPIB RPL19 PTPDC1 TUBA8 SHISA5 EZH1 KPNA6 SLC27A2 SPEN USP34 FOSL1 SERF1A MAP7D1 CFAP20 ATP6V1G2 ALS2 MRPS18B CANT1 ZNF512B CHAMP1 CWF19L1 ARMC7 SMAGP WDR70 HLA-DRB5 MRPL49 RPS8 TNFSF10 CXCL8 GPHN COQ3 DDX28 LPAR6 SSBP1 CDYL NCKIPSD NXT1 SRGN ATP6V0E1 CKAP5 ZCCHC7 IFITM1 PSMA1 VCPKMT NSF GPAM PRR5L MPDU1 CD84 SH3GLB2 SMARCB1 PLIN2 NCOA6 CEP170 SLC67A1 CMSS1 PACC1 TTLL1 CRCP ZFYVE21
Column: jvi.00396-23-s0004.xlsx-Harmine_vs_DMSO_PPAU-Unnamed_3

Genes (1463): MAPK1 RBMX2 EIF3C BRI3 IFI16 LINS1 UTY TCTN3 BBS9 NR1D1 KNDC1 RFX2 HEG1 TCTA MTFR1L TOMM40L PSMA5 CAPN1 ABHD3 CLEC18A KIF15 GBP3 DNAJB5 RPS8 MAGOH HIBADH ZSCAN16 NUDT2 PPDPF AHR DRC4 KMT5A TREML2 FIG4 PSMD8 SERPINB8 SRSF9 ZNF184 SLX4 ABHD10 MAP7D1 ATF7IP2 MICU1 HPS4 TPGS2 HYLS1 NTNG2 NOTCH1 HPS1 UBOX5 FABP3 USP11 CLIP1 TSTD3P ERMARD SERINC5 IDUA MTA2 HGH1 PLEKHG4 TACC3 ZNF267 OCLN DARS1 ZNF429 MSANTD2 TMEM59L NMNAT1 ABCB5 IPO13 CYP2R1 TRAF1 UPRT SREBF2 MRPS12 CMC4 CLN3 DYRK3 LEF1 CIT ZNF44 POGZ ENO2 EIF4G2 KRABD5 NEURL1 PPA1 TONSL CEP170 PCNX4 TRAPPC8 C9orf43 XPA FGF11 CPOX ATXN7L3B MPHOSPH8 CRAMP1 SPRED2 TMPRSS3 TXN2 FASN ITGA10 CDC14A RIOX1 PRMT2IP MARF1 DLEC1 HAVCR2 MSRA FHIP2B CD84 TFB1M SDAD1 HSH2D COPZ1 DNAJC8 AKNA RHPN1 RNF125 DDX59 TAX1BP3 COL9A2 PTPRE ESYT1 PDRG1 GON4L TAF1 GLB1L HINFP CFAP53 SEPTIN6 SELENOS CD38 ESF1 IMPA2 CRYBG3 FBXO5 FKBP1A NIPSNAP1 DHX15 MRPL36 MINDY3 TBC1D31 MAMLD1 ATOX1 DNMT3B RTP4 TRRAP MMP14 GALNT12 BATF3 TEX22 EEIG1 KIF18A PRCC RPL7 PPTC7 NDUFAF1 NEK1 SOS1 USF2 RUMY1 MYO19 MGAT1 CTNNB1 PJVK UROD APIP WBP1 CDIPT GPD1L NAGS UHRF2 RMND1 CHD3 RRP1 PI4KB CHKA CDYL ARID5B MDC1 RCE1 FAM133B GLYCTK COG7 PYGO2 MAP2K3 RHOC TBCC ANXA2 MSL2 MTRR WDR11 DHCR7 IER2 GARS1 INTS3 NENF TFIP11 ACP6 IKZF5 EID2B DPY30 INTS14 CDH23 PYGB SERF1A BRD4 ZFR GLOD4 ATF4 SAP130 DOCK10 TFB2M TTLL5 DPM1 RAD9A FAM169A ATP6V1G2 CCDC14 PNPLA2 PTPN18 ZNF518B SUGP1 DNAJC17 KLHL6 KDM4C NDUFAF6 DENND6A RDH13 DUSP5 BZW2 FAM221A EMILIN2 SRGN PACC1 RPUSD2 NUDT19 DHX32 RNF6 ARID4B GFM2 SEC31A CHD2 FAM50B ASPM PELP1 ULK4 HMMR SNX11 RMI1 H2BC9 SYTL2 MYH10 EGLN2 WNT7B PDCD7 CAVIN3 ZNF512B TCEAL3 POP4 GLTP REXO1 IL2RB RHOU ZNF266 RNPEPL1 VWA8 SETD9 SLC48A1 PLD3 RPS3A LIPE FMC1 TXNL4B TTC17 ZNF480 CFAP184 CMTR1 GCN1 CENATAC FAM185A NUP54 SHKBP1 ARHGEF3 NUFIP1 HSCB MPPE1 GPR160 FOSL1 TRIAP1 APOL2 MTMR10 PUS7 LNP1 LAPTM5 UBE3B MRPL44 FKBP15 TMIE KDM5D KANK4 DPH2 UNC5CL PPFIA1 NACC1 MAML2 KIAA1191 NUP205 INPP1 SFMBT2 CEP164 COQ3 MTOR USP20 ZNF688 TESK1 CKAP4 IDH1 TIMMDC1 KDELR1 ITPA TMEM35B FAM3C DBNDD2 POLR1C NDUFB3 TRMT11 VPS51 ZNF708 PELI1 GOLGB1 F5 LRRC34 STOML2 PLEKHM1 TRIM22 AIDA CDCA7L PANK4 AMDHD2 POLA2 H3-5 SIPA1 ARID3B ATP6AP1 AKR1B1 ERN1 NFX1 BRD2 UBE2E3 HOXB2 CHMP4B GABARAPL1 ZNF329 RIC8B APOBEC3C PPAN CCDC86 SLC17A5 CTSZ SLAMF1 MPZL2 KDM1A GANAB PIM2 RNF207 SSBP1 FUT4 PPRC1 RECK P4HB HECTD1 PTRH1 TRADD UBAC2 DNAJB1 ZDHHC18 CCNL2 ATG7 CEP76 CLCN6 PRDM2 TSTD2 PTCD1 THEMIS OMA1 SRGAP2C MRPL11 MOB3C SUCLA2 ATF5 ARF6 EGFL8 SLC50A1 SNX25 BEND5 FOXM1 ALS2 TIMM8B GPANK1 TMEM11 SNX9 TNFSF10 YARS1 HDAC4 PPIB NDRG1 GORAB ZNF362 UBAP2 PYCR2 HDIP1 OMG BCAP31 CHAMP1 PPIA GOLGA5 CSKMT APEH SOCS1 BRAP ECPAS MTAP PABPC1L CDK9 TTLL1 RRP1B SQLE ARHGEF6 CRELD2 TP53BP2 NDUFAF8 GALNT6 MTG2 USP34 FUNDC1 SIAH2 KATNIP ACTR5 RANGAP1 THOC3 RMP64 ARPC1A CBLB ZDHHC13 ECHDC2 ZC3H15 ZNF91 SLU7 PGBD1 TMEM225B SOX12 UBE3D RAB40C OFD1 ZNF800 RPL41 FAM149B1 MAPK7 TTC4 MPDU1 TAB1 C1R CHCHD2 RASA2 NMT1 SYCP2 RUFY2 CHRNB1 RHBDL3 LIMK1 FERMT3 FAM110A CNOT11 ORAI3 TMEM187 CHD4 STAT5B CTSC CREB3 STARD3 TWF1 SNRPN CORO6 LEMD2 STX11 CCM2 TRIM14 C6orf136 NELFCD ZNG1A ZBTB7B GLRX2 TMEM116 VDAC2 CSTF3 SLC35B2 COG8 PTRHD1 RBM34 ASB6 THOC5 SOCS3 C1orf115 CRYGS ZNF346 DCTN2 FRYL CUL2 DHX40 HAUS8 PECR NR1H3 GAR1 NHERF1 MYO1C PTP4A3 KISS1R UPF2 ZNF700 GOLM2 PITHD1 WDR59 BBS10 CENPV PLXNA4 GNPTAB ZCCHC7 CCDC163 DGCR6 CPSF4 CFAP20 CS ZSCAN22 DPH7 PHTF1 MOCS2 GADD45B SEPHS2 SESN1 SHLD3 KREMEN1 FAM76A ZNF101 YTHDF2 FASTKD3 CNN2 POLA1 PLXDC1 PPP2R3B CISH SGSH TADA3 ELMO3 ZMYM6 GNL2 METTL1 ING2 FLYWCH1 SLC27A2 TASP1 MRPS21 GPATCH11 PEX6 NOC2L TNFRSF10D MYBL1 TMEM184B CLEC16A IFRD2 ARL9 ZBTB3 DCAF1 OPN3 C4orf33 TIGD1 MARK2 BPGM BRIX1 ZNF174 TTI2 ELMO1 RERE RFC2 GRAP2 SORD HECTD4 RPL29 EVL ACP2 H1-0 HSPA1L RBM15 GOLGA1 RNF38 CERS2 REEP4 SUPT16H BAP1 ARMC7 TMEM14A PACSIN3 ELF1 CUL1 FANCL PSMA1 CHID1 PPID CLIC1 ZBTB6 FAM43A UBE2E1 ITGAM MRPS15 STAMBP ITGA2 POLE ZNF414 VAT1 FBXL16 STX2 RAPGEF1 PSMA2 AGAP3 SUN1 MOV10 CDAN1 ZNF440 PER2 BANP SMURF1 CDK11B ZNF579 TNFRSF10A TAF1A HSD17B1 ZFAND6 ANXA2R CASP6 POLR1E IRF2BPL ASH1L SLFN11 INTS4 MICU2 TOGARAM1 POC1A TMEM69 DEPDC7 CMAS SH3GLB2 ZNF568 ZNF367 DYNC2I1 LRFN1 LRRN3 CCT7 NUDT9 ZNF564 PARP12 OTUD5 GSTO1 RNASEH2A DENND4B JUNB RHBDD2 SLC1A5 TAGAP ARMC9 ACAD9 TMEM131L PNRC2 CLSTN1 BCL2L14 TRIM68 PPP6R1 MEIG1 SLCO4A1 ACSL4 VSIR CYB5R1 GOT2 TP53INP1 CSPP1 KPNA2 MTERF4 SDHD CDPF1 PPP1R13B E2F1 SRGAP2B MRPL49 WDR83 MBD3 CSGALNACT2 PPA2 NLRP1 NDC80 GPAM PC SELL OAS3 SLC12A4 CLDND1 UBR1 SRCAP ZNF831 EXOSC1 CFDP1 DNAJC30 CTU1 MGAT4B MPV17L2 IRF8 TMED1 SH2D1A LRP5 VCPKMT SLC35B3 TBC1D25 PIGA TAF5L XRRA1 NOAZFP PLAGL2 ILF2 NISCH NFYA CMTM8 RNPS1 PAN3 HLA-DRB5 EXTL3 IFT122 USP28 RFX1 DAD1 SUFU ARHGAP17 NDUFA8 FUCA2 ZW10 MIS18A CDC34 VAV2 ZBTB5 ZNF749 CANT1 ANKRD55 NOL12 HSP90AB1 RING1 CDC26 BANF1 SLC25A44 YEATS2 MRPS18B SMKR1 ZNF138 SDCBP2 FBXO6 BMF COL18A1 IRF2 FGFRL1 TMEM109 PRKCQ RNF166 SLTM PRKRIP1 ZFYVE21 FIRRM DRG1 LRRC59 HNRNPM PKN3 SARS1 CSGALNACT1 SETD3 POMC PUF60 SMS TIPARP PRR5 TRIP4 IGHMBP2 CWF19L1 SMAD3 ADA2 P4HTM CPAP ZNF25 BIN3 ACSM3 CKAP5 TFG CHCHD3 EIF3I CYB5R3 NCOA5 ACBD7 ARRDC3 SLC39A10 RHOT2 AP3D1 ZDHHC6 BICDL1 GALM MSS51 RNF19A MAD2L2 MSH3 NAIF1 ATP1A1 POLR2F SNRNP40 DHX33 ARL3 RABGGTB ARMH3 ZMIZ2 MTHFS ZNF41 UBE2Q1 ASAH1 POLQ CCDC25 MAN2A1 SNX8 JAK1 MRPL10 CABP4 NUCB1 SLC26A11 WDR25 RIMS3 AP4B1 NAAA RRP36 ARHGEF39 SLC16A3 MXD4 POLI RPIA SHPK NXT1 RPL36AL KPNA6 KLHDC9 ZBTB11 CLEC2B WIPI1 CDCA8 HMGN1 ATP6V0E1 PEX12 AVEN NSUN2 ADAMTS4 S100A6 IFT43 DHX37 CCNT1 DTX3L CDK16 YKT6 ABCB8 PNP SSBP4 ATP11C PGAM1 PLEKHF1 INTS13 HSPBP1 UNG NSMF METTL25 FBXO7 MCM6 IQCB1 SHROOM1 PHYH CCZ1B WDR45 COMMD10 ZFYVE19 RPP40 ASCC1 CD68 ZER1 UPP1 HDAC6 SNX10 CXCL8 HNRNPAB ZNF500 DIS3L ATP23 MSRB1 AGAP2 TRMO MRPS31 SCFD2 ERCC8 TIAM1 PSAT1 IGFBP4 PRPF19 RTN4 KDM3B UBE2J2 ING4 TYW2 OBI1 PAPSS1 HLA-DOA USP4 BLTP3B RMDN3 ACBD5 PAK1IP1 FBXO43 BBS4 GMEB2 ABHD15 CHFR LGALS3 POMT1 ECH1 ASTN2 CDNF NPHP3 PREB TUBA1A FKRP GPHRA PHF2 MSRB2 SUSD1 C21orf58 ZNF485 AP2B1 PSMD9 NDUFA6 WTAP ZNF324 LYPLAL1 IGBP1 CUTC TMEM230 DDRGK1 HSD17B11 PRKCI CRLF3 RBSN GET4 BMP1 RBM39 LPAR6 COQ10A CENPL NUF2 SGSM3 C2CD5 ANXA5 SNX19 MAML1 CDRT4 GDAP1 REC8 RRS1 SF3B6 SLC15A4 MIS12 CWC27 GAS6 DPYSL4 JADE1 GTF3C1 RNPEP ITGB1 C10orf88 AP1S1 TRIM39 PRIMPOL RGS1 COA6 RPP38 TARS2 SHMT2 KIF16B HOXB4 PDLIM1 WDR6 PDK2 GRAMD4 GTF3A RNF103 EEF1AKMT1 RUNX1 TIMM10 SMG6 EBNA1BP2 ZNF282 CENPE DHCR24 N4BP1 SRF ZSCAN29 AEN POLD2 ATP5F1B PPIL3 DPP4 TMEM214 RAE1 NFATC2 CHERP USP40 NCBP2AS2 NCOA6 ZNF598 KNL1 REV1 SH3BP1 MAN2B2 KCNQ1 FBXO41 YEATS4 VPS13B BRAT1 MRPL20 SPC25 MED11 PTPRN2 P2RY10 DCBLD1 ARL13B H3C10 TAF8 EXOC1 VDR CD99L2 CYSLTR1 SHQ1 MPHOSPH10 SPIN4 NRL CNEP1R1 HELQ KLF9 LMAN2L TSNAX MYPOP DOCK11 RDX N4BP3 IFITM2 ZNF777 ZKSCAN2 PSMG2 PLIN2 IRGQ SPOUT1 CEP120 PRR13 DUS2 KIAA0753 RBM5 PRR5L ATG2A ZNF510 RFK DYNC1LI1 DAP PTMA TNIP2 KRT10 TEC DUSP10 YTHDF1 NOD1 SCAMP2 SFR1 REST PRR12 RAB11FIP5 BRD10 NMUR1 SRFBP1 CDK2 RPS19 ZNF215 UBN1 SNF8 SCLT1 PDSS2 FAR2 C2orf69 ARPC3 SNW1 APOBEC3G SKA1 ZNF428 TUBA8 KIF3C SACK1D CWC22 ACTA2 BIVM EID3 CD96 RBKS MAPKAPK2 SENP7 ITGAE MECR NRBP2 RNF25 EPRS1 ANXA1 AHCTF1 ZSWIM7 BRD1 HBP1 PMPCA PDHA1 ACAP3 ERAP2 FURIN EPB41L3 TNFSF13B RASGEF1A ZNF274 NUAK2 LSM12 TM6SF1 TUBB2A TMEM134 SULT1B1 STEEP1 RLIG1 PTK2B DENND6B TRAPPC6B GSPT2 GPHN AAMP SRRM1 ARID1A RBX1 ZNF438 HERC2 PPP2R3C USPL1 STAT6 MEGF6 GK5 NIPSNAP2 CTSH TTYH2 ASRGL1 TOB2 IFT80 PRDX1 MDN1 ADAMTSL5 POLR2C SNAPIN TAF9 ASAP1 IFFO2 INTS8 CRYZ TPRKB CD99 SLC67A1 DUS4L RNF169 OTUD4 ADTRP HSPD1 TRAPPC3 EIPR1 ACTB SMAGP DDX24 GTF2E2 REG4 HSPA5 CTRL MRPL13 CBX8 LYPLA1 PACSIN2 NELFA ROCK1 BLMH NOS3 IMP3 PIGS BCR CCDC59 ZNF569 ARG2 PLAUR PLP2 TIGD5 CFAP410 EPC1 HK1 EAF2 PRDM1 HSPBAP1 LYPD3 ERI3 BRD3 RASGEF1B KANSL2 STK10 TUBGCP3 GOSR1 SMCO4 TBC1D9B CMTM3 HEATR5B CDKN1A CCDC102A ACTC1 GFI1 ALG5 DEAF1 MASTL GBP4 SLC38A9 ATP6V1E1 KIF24 AHCYL2 KDM4B RPUSD3 LZTR1 DDX56 PPT1 BRIP1 LSMEM1 NMRK1 USP6 NCKIPSD CYRIB EZH1 SFT2D1 MOSPD1 SVBP DCAF6 CREBRF ST6GAL1 PPP4C GTF3C2 MRPS6 SENP3 GPX7 BCL2L1 NKAP GNE PPP4R1 DNAAF5 CIAO1 H2AZ1 ACAD10 PHKG2 ARPC1B SAAL1 AARS1 MAPKAP1 MDH1 MLLT1 TANGO6 SMARCB1 RTL8A DMTF1 FLOT1 ACCS MND1 SAMD1 KDM1B TRAT1 MAPKAPK3 SNRNP25 PPP1R14B POP5 LBR MTPN TMEM25 TUSC2 SSRP1 HTATSF1 ASCC3 ARHGEF19 MAPRE3 LSM11 ZFYVE26 EIF6 NOB1 TTF1 CDC123 FH KCTD2 NCAPD2 MORC2 ZFAND4 ALKBH4 NSF TMEM141 ERF CMSS1 EIF2AK3 CHP1 CCDC137 SPATA33 ABCG1 MRM3 SNX4 PBXIP1 ZNF792 MALSU1 BCL11B DUSP23 CCZ1 TMEM42 DNAAF11 CIAO2A GEMIN7 PSPH EMC6 ZNF322 SOS2 LRFN3 CDC16 SNX12 SPON2 ARAP3 SRPRA SLC35B1 EFNB1 MED18 ALKBH3 NUP58 LPCAT1 ATP6V1B2 PDIA4 MARCKSL1 DDX28 SLC35F5 SORBS3 WDFY1 TNFRSF1A POU2F2 SASS6 HEBP1 SHISA5 NFRKB RBM19 GKAP1 TCERG1 TTC13 APLF ZNF419 COQ2 CXCL14 AHCY UBE2O RASA3 GPATCH8 TLCD2 GPRASP1 FCHSD2 UBE2A CLK2 COMMD5 USP35 CROT CEP350 KLHL11 SLC35D2 APH1B NUBP1 BCO2 PTPDC1 ST7 MMD COPG2 TRIM52 INPP4B TMC8 PPP4R3B TUFM HPCAL1 MCOLN3 CCNE2 PGD FNTB IER5L LIN52 RPL19 SLC37A1 KYAT3 HIRA PLEKHH1 CEP290 RAD54L CREB3L2 FBLN5 PLGRKT SPEN SAPCD2 RBIS IFITM1 INPP5B ATG16L2 MOB3A ATPAF2 CLP1 AKIP1 WDR70 SBF1 TOP1MT TRAF3IP2 TRIM16 PARVG THNSL1 MAP2K7 C17orf113 MUS81 GBP1 P2RX7 COPG1 ZXDB MAN1C1 RAD51C CRCP NELFE RPP25 B4GALT7 COX10 L3MBTL2 SLAMF6 ERH PIP5K1C SMARCA4 MTIF2 TRAPPC6A ATAD2B RSAD2 PRRG2 SLC43A1 NARS1 ATP6V1H ATP8A1 NAALADL1 PIP5K1A MAP3K1
Column: jvi.00396-23-s0004.xlsx-1H3_vs_DMSO_PPAU-Unnamed_2

Paper: PMC10617549 (part 1 of 2)
